Source: Rummagene, which extracts columns of genes from supplementary tables. Genes are given as human symbols even where the study used another organism, and not in the table's order.

Genes (27): SLC22A6 SLCO1A2 SLC22A4 SLCO1C1 SLCO1B1 SLC22A8 SLC22A7 SLCO3A1 SLC46A1 SLC16A4 CDH17 SLC22A1 SLC10A1 SLCO4A1 SLC22A3 SLC16A1 SLC22A2 SLC22A9 SLCO2B1 SLC15A2 SLCO1B3 SLC15A1 SLC22A11 SLC22A5 SLC28A3 SLCO4C1 SLC10A2
Column: srep05251.nxml--Subtypes
Caption: ****  Expression profiles of human SLC transporters in skin, liver, and small intestineSLC10A1SLC10A2CDH17SLC15A1SLC15A2SLC16A1SLC16A4SLC22A1SLC22A2SLC22A3SLC22A4SLC22A5SLC22A6SLC22A7SLC22A8SLC22A9SLC22A11SLC28A3SLCO1A2SLCO1B1SLCO1B3SLCO1C1SLCO2B1SLCO3A1SLCO4A1SLCO4C1PCFTRFC

Paper: PMC4052716
